Gene lists read by software from the paper's tables and supplementary files (Rummagene). Names were converted to human gene symbols, whatever the organism studied; row order is not kept.

Genes (6): MUTYH, NTHL1, OGG1, POLD1, POLE, TBCE
Column: 41586_2025_9025_MOESM3_ESM.xlsx-Supplementary_Table_3-Supplementary_Table_3_Germline_and_somatic_mutations_in_DNA_repair_deficient_cases

Genes (6): BRCA2, MUTYH, NTHL1, OGG1, POLD1, POLE
Column: 41586_2025_9025_MOESM3_ESM.xlsx-Supplementary_Table_3-Unnamed_3

Genes (46): ACVR2A, AKT1, AMER1, APC, ARID1A, ARID2, ASXL1, ATM, AXIN2, B2M, BCL9, BCL9L, BCORL1, BRAF, CCR4, CHD4, CTNNB1, DUSP16, ELF3, ERBB3, FBXW7, GNAS, JUN, KMT2C, KRAS, MAP2K1, MAP2K4, MAP3K21, MED12, MTOR, NCOR1, NRAS, PIK3CA, PIK3R1, PTEN, RBM10, SMAD2, SMAD3, SMAD4, SMARCA4, SOX9, TCF7L2, TGIF1, TOP1, TP53, ZC3H13
Column: 41586_2025_9025_MOESM3_ESM.xlsx-Supplementary_Table_21-Supplementary_Table_21_Driver_genes_detected_in_MSS_colorectal_cancers

Genes (31): ACSL6, APC, ARID1A, ARID2, B2M, BMPR2, BRAF, CASP8, CDKN1B, CTNNB1, DDX3X, EP300, ERBB2, ERBB3, FBXW7, GNAS, KRAS, MLH1, MSH2, PIK3CA, PRDM2, PTEN, RNF43, SETD1B, SMAD2, SMAD4, TCF3, TCF7L2, TOP1, TP53, ZNRF3
Column: 41586_2025_9025_MOESM3_ESM.xlsx-Supplementary_Table_42-Supplementary_Table_42_Driver_genes_detected_in_MSI_colorectal_cancer_cases

Genes (41): ATM, ATR, BARD1, BLM, BRCA1, BRCA2, BRIP1, CHEK2, ERCC2, ERCC3, ERCC8, FANCC, FANCI, FANCL, FANCM, GTF2H5, MLH1, MRE11, MSH2, MSH3, MSH6, MUTYH, NBN, NTHL1, PALB2, PMS1, PMS2, PNKP, POLG, POLH, RAD50, RECQL4, RRM2B, SEC23B, SLX4, SPRTN, TREX1, WRN, XPA, XRCC4, ZSWIM7
Column: 41586_2025_9025_MOESM3_ESM.xlsx-Supplementary_Table_55-Unnamed_2

Genes (37): ATM, ATR, BARD1, BLM, BRCA1, BRCA2, BRIP1, CHEK2, DDR1, ERCC2, ERCC3, ERCC8, FANCC, FANCI, GTF2H5, HR, MLH1, MRE11, MSH3, MSH6, MUTYH, NBN, NTHL1, PALB2, PNKP, POLG, RAD50, RECQL4, RRM2B, SEC23B, SLX4, SPRTN, TREX1, WRN, XPA, XRCC4, ZSWIM7
Column: 41586_2025_9025_MOESM3_ESM.xlsx-Supplementary_Table_56-Unnamed_1

Genes (16): ATM, BRCA1, CHEK2, DDR1, FANCL, FANCM, HR, MLH1, MSH2, MSH6, MUTYH, NTHL1, PMS1, PMS2, POLH, SEC23B
Column: 41586_2025_9025_MOESM3_ESM.xlsx-Supplementary_Table_57-Unnamed_1

Paper: PMC12221974
